Paper: PMC6848980
Gene lists read by software from the paper's tables and supplementary files (Rummagene). Names were converted to human gene symbols, whatever the organism studied; row order is not kept.

Column: Table_1.docx-0-Official_symbol
Caption: proteins. The official symbols, domains, and annotations of the 267 proteins are shown in **Supplementary Table 1**  The stroke-related proteins and annotation  Click here for additional data file
Genes (267): A2M, ABCA1, ABCC6, ABCC8, ABCC9, ACAD9, ACE, ACTA2, ACVRL1, ADD1, AGAP2, AGT, AGTR1, AIP, AKT1S1, ALOX5AP, AMPD1, ANGPT1, APBB2, APOA1, APOB, APOE, APOLD1, APP, AQP4, ARG1, ARL6IP6, ASIC1, ASL, ASS1, ATP1A2, ATP1B1, ATP2C1, ATP7B, B4GALT1, BAK1, BARD1, BLMH, CACNA1A, CASQ1, CBS, CCM2, CETP, CFAP20, CFH, CFHR1, CFHR3, CNR1, COL3A1, COL4A1, COL4A2, COQ2, CPS1, CRYAA, CST3, CYP11B1, CYP2C19, CYP3A5, DAPK1, DDIT4, DLD, DLG4, DMPK, DPM3, DYNC2H1, DYRK1B, EBP, ECE1, EFEMP2, ELN, ENG, EPHX2, EPO, F2, F5, F8, FABP2, FGB, FKBP5, FMR1, FOXRED1, GAA, GABRA5, GABRD, GAS6, GDF2, GH1, GHR, GJA5, GLA, GNAQ, GNAS, GNB3, GP1BA, GP6, GRIN1, GRIN2B, GUCY1A1, GYS1, HBB, HERC2, HFE, HMCN1, HMGCR, HSD11B2, HSF1, HTR2A, HTRA1, IL4, INSIG1, ITGA2, IVD, JAK2, KALRN, KCNA5, KCNE2, KCNJ2, KCNK2, KCNMB1, KCNQ1, KRIT1, KRT14, KYAT3, LARS2, LDLR, LGMN, LIPC, LPA, LPL, LRP6, LRPPRC, LTA4H, MAGEL2, MCCC1, MFAP5, MKRN3, MLXIPL, MMP9, MMUT, MPO, MT-ATP6, MT-ATP8, MT-CO1, MT-CO2, MT-CO3, MT-CYB, MT-ND1, MT-ND3, MT-ND4, MT-ND5, MT-ND6, MTHFR, MTTP, MYBPC3, MYH11, MYH7, MYO5A, MYO7A, NDN, NDUFA1, NDUFA11, NDUFAF1, NDUFAF2, NDUFAF3, NDUFAF4, NDUFAF5, NDUFB3, NDUFB9, NDUFS1, NDUFS2, NDUFS3, NDUFS4, NDUFS6, NDUFV1, NDUFV2, NF1, NNMT, NOS1, NOS2, NOS3, NOTCH1, NOTCH3, NPAP1, NPPA, NPPB, NUBPL, OTC, PARK7, PAXIP1, PCCA, PCCB, PCNT, PCSK9, PDCD10, PDE3A, PDE4D, PDGFC, PDGFRA, PIGA, PIK3CA, PKD1, PLA2G7, PLAU, PLEKHA1, PLG, PLOD1, PMM2, POLG, POPDC1, PRKAG2, PRKAR1A, PRKCH, PRKN, PRKRA, PROC, PROS1, PROZ, PTGER2, PTGIS, PUS1, RGS5, RNF146, RNF213, RYR1, SCG2, SCN1B, SCN2B, SCN5A, SCNN1B, SELE, SELP, SERPINB6, SET, SIRT2, SLC19A2, SLC1A2, SLC2A10, SLC6A11, SNRPN, SORL1, SREBF1, SRR, STIM1, TADA2A, TBXA2R, TET2, THBD, TIMMDC1, TK2, TMEM126B, TNF, TNFRSF1A, TNFRSF1B, TNNI3, TNXB, TOR1A, TPH2, TRAK1, TREX1, TTLL1, TTR, UCP2, VCAM1, WFS1, WNK4, XYLT1, XYLT2

Column: Table_3.docx-0-Official_symbol
Caption: Coptidis, Radix Scutellariae, Cortex Phellodendri, and Fructus Gardeniae were identified respectively, and listed in **Supplementary Table 3**  Target proteins and annotation of HLJDD  Click here for additional data file
Genes (335): AAGAB, ABCG2, ACACA, ACHE, ACP3, ACTB, ADH1A, ADH1B, ADRA1B, ADRA1D, ADRA2A, ADRA2B, ADRA2C, ADRB1, ADRB2, AHR, AKR1B1, AKR1C3, AKT1, ALG5, ALOX12, ALOX5, ALPI, AMY2A, APC, APOD, AR, ATF2, ATP2C1, BAD, BAK1, BAX, BBC3, BCHE, BCL2, BCL2L1, BDNF, BIRC5, BTK, C5AR1, CA2, CACNA1S, CALM2, CASP1, CASP3, CASP8, CASP9, CAT, CAV1, CCK, CCL16, CCL2, CCNA2, CCNB1, CCND1, CCND2, CD40LG, CD80, CD86, CDK1, CDK2, CDK4, CDK6, CDK7, CDKN1A, CETP, CFLAR, CHEK1, CHEK2, CHRM1, CHRM2, CHRM3, CHRM4, CHRM5, CHRNA2, CITED1, CLDN4, COL1A1, COL3A1, CREB1, CRP, CRYZ, CSF2, CTSB, CTSD, CXCL10, CXCL11, CXCL2, CXCL8, CYCS, CYP19A1, CYP1A1, CYP1A2, CYP1B1, CYP2B6, CYP2C9, CYP3A4, DAO, DCAF5, DEFB4A, DIO1, DNPEP, DPP4, DRD1, DRD3, DRD5, DUOX2, E2F1, E2F2, EDN1, EGF, EGFR, EGLN1, EIF6, ELANE, ELK1, ENOX2, ENPEP, EP300, ERBB2, ERBB3, ESR1, ESR2, F3, F7, FABP1, FABP5, FASN, FCER2, FGF2, FOS, FOSL1, FOSL2, FUS, G6PC1, GAA, GABRA1, GAP43, GCG, GFAP, GJA1, GLS2, GRIA2, GSK3B, GSR, GSTM1, GSTM2, GSTP1, HAS2, HIF1A, HIRA, HK2, HMGCR, HMOX1, HSF1, HSPA5, HSPB1, HTR2A, HTR2C, HTR3A, ICAM1, IFNG, IGF1R, IGF2, IGFBP3, IKBKG, IL10, IL13, IL1A, IL1B, IL2, IL2RA, IL4, IL6, INS, INSR, IRF1, ISYNA1, ITGA2B, ITGA6, ITGB2, ITGB3, ITM2C, IVL, JUN, KCNH2, KDR, LCAT, LPL, LTA4H, LYZ, MAOA, MAOB, MAP2, MAPK1, MAPK10, MAPK14, MAPK8, MDM2, MGAM, MME, MMP1, MMP10, MMP2, MMP3, MMP9, MPO, MUC1, MYC, NCF1, NCOA1, NCOA2, NF1, NFATC1, NFE2L2, NFKBIA, NKX3-1, NOS2, NOS3, NOX5, NPEPPS, NQO1, NR1H4, NR1I2, NR1I3, NR3C1, NR3C2, NTRK2, ODC1, OPRD1, OPRM1, OR1D2, PAM, PARP1, PCOLCE, PCYT1A, PDX1, PGR, PKIA, PLA2G1B, PLA2G2E, PLAT, PLAU, PLB1, PLG, PON1, POR, PPARA, PPARD, PPARG, PRDX5, PRKCA, PRKCB, PRKCD, PRKCG, PRKCZ, PRSS1, PRSS3, PSMD3, PSME3, PTGER3, PTGS1, PTGS2, PTPN1, PTPN6, PYGM, PYY, QTRT1, RAC1, RASA1, RASSF1, RB1, RBP2, REG1A, RELA, RHO, RHOA, RUNX1T1, RUNX2, RXRA, RXRB, SCD, SCN5A, SELE, SELP, SERPIND1, SERPINE1, SERTAD3, SLC22A5, SLC2A2, SLC2A4, SLC5A5, SLC6A2, SLC6A3, SLC6A4, SLPI, SMAD3, SMAD7, SMPD2, SOAT1, SOD1, SP1, SPP1, STAT1, STAT3, SULT1E1, TBXA2R, TBXAS1, TDRD7, TEP1, TGFB1, THBD, TIMP1, TK2, TLR2, TLR4, TNF, TNFRSF1B, TOP1, TOP2A, TOP2B, TP53, TRPC3, TRPM2, TRPV1, TRPV3, TYR, TYRP1, UCHL1, UCP2, UCP3, VCAM1, VEGFA, XDH, XIAP
